Source: Rummagene, which extracts columns of genes from supplementary tables. Genes are given as human symbols even where the study used another organism, and not in the table's order.

Genes (6): COL1A2 LRP5 COL1A1 VDR CALCR IL6
Column: 1471-2156-11-95.nxml--Unnamed_0
Caption: The COL1A1 rs2586488 and COL1A2 rs**3**  Genotype distributions, odds ratios (OR), and their 95% confidence intervals (CI) and p-values for the genetic modelsGeneVDRIL6CTRCOL1A1COL1A2LRP5

Paper: PMC2975640
